Gene lists read by software from the paper's tables and supplementary files (Rummagene). Names were converted to human gene symbols, whatever the organism studied; row order is not kept.

Genes (5): C3, CFB, CFH, CFI, THBD
Column: fmed-01-00052.nxml--Mutation
Caption: It is estimated that the penetrance for most of these mutations is about 50% (**1**)  Characteristics of genetic mutations associated with aHUS and risk of recurrence after kidney transplantation without prevention or treatmentCFHMCPCFICFBTHBDC3Anti-CFH AbsCFHR 1–5Combined mutations

Paper: PMC4292050
